Paper: PMC11801721
Gene lists read by software from the paper's tables and supplementary files (Rummagene). Names were converted to human gene symbols, whatever the organism studied; row order is not kept.

Column: pgen.1011580.s015.xlsx-Fig1A-Unnamed_14; pgen.1011580.s016.xlsx-Fig_S1B-Unnamed_2; pgen.1011580.s016.xlsx-Fig_S1B-Unnamed_11; pgen.1011580.s016.xlsx-Fig_S1B-Unnamed_20
Genes (11): CLEC5A, MT-ATP6, MT-ATP8, MT-CYB, MT-ND1, MT-ND2, MT-ND3, MT-ND4, MT-ND4L, MT-ND5, MT-ND6

Column: pgen.1011580.s015.xlsx-Fig3A-Unnamed_2; pgen.1011580.s015.xlsx-Fig4C-Unnamed_2
Genes (7): ATP5PF, F2, F3, F5, F7, F8, F9

Column: pgen.1011580.s015.xlsx-Fig3B-Unnamed_2
Genes (6): ATP5PF, F2, F3, F5, F7, F8

Column: pgen.1011580.s016.xlsx-Fig_S8C-Unnamed_3
Genes (8): ABCC1, ATG12, CXCL8, DNAJB14, JUN, LRP6, RSPH6A, UPF1
